Paper: PMC11652105
Gene lists read by software from the paper's tables and supplementary files (Rummagene). Names were converted to human gene symbols, whatever the organism studied; row order is not kept.

Column: CTM2-14-e70144-s001.docx-1-Genes
Genes (6): IGFL1, TGM2, CNFN, SDSL, CCR7, ZAP70
